Source: Rummagene, which extracts columns of genes from supplementary tables. Genes are given as human symbols even where the study used another organism, and not in the table's order.

Genes (7): COL2A1 SOX9 ACAN GAPDH COL1A2 HAS2 HAS3
Column: 1471-2474-13-54.nxml--Gene

Paper: PMC3375205
